Paper: PMC10652577
Source: Rummagene, which extracts columns of genes from supplementary tables. Genes are given as human symbols even where the study used another organism, and not in the table's order.

Column: 13023_2023_2897_MOESM1_ESM.docx-0-Gene
Caption: This retrospective study included 8**1**  Additional file 1. Clinical and molecular data of 81 patients suspected of LGMD
Genes (13): POMT1, DYSF, TCAP, TTN, LMNA, CAPN3, HNRNPA1, PYGM, FKRP, PNPLA2, GNE, POMT2, CRPPA
